Paper: PMC11603010
Source: Rummagene, which extracts columns of genes from supplementary tables. Genes are given as human symbols even where the study used another organism, and not in the table's order.

Column: mmc2.xlsx-Sheet1-Unnamed_1
Genes (15): ADORA1, ALDH2, CA1, CA13, CA9, CBR1, CYP19A1, HSD17B2, IL2, NQO2, PPARA, PTGS1, RPS6KA3, SLC6A2, TNF
